Source: Rummagene, which extracts columns of genes from supplementary tables. Genes are given as human symbols even where the study used another organism, and not in the table's order.

Genes (6): LRRC7, NFKBIZ, PLCL2, CARD6, AKAP13, CAMK2G
Column: nihms675370.nxml--Unnamed_11
Caption: we identified 6 novel loci showing significant association with Pdiscovery-meta ≤ 5 × 10−8 (**Table 1**)  Loci with genomewide association signals identified in the discovery meta-analysisLRRC7PLCL2NFKBIZCARD6CAMK2GAKAP13

Paper: PMC4422106
